Gene lists read by software from the paper's tables and supplementary files (Rummagene). Names were converted to human gene symbols, whatever the organism studied; row order is not kept.

Genes (11): ADRA1A, ADRA1B, ADRA1D, ADRA2A, ADRA2B, ADRA2C, ADRB1, ADRB2, ADRB3, GAPDH, TH
Column: main.nxml--Gene_Name
Caption: The primers used for the qRT-PCR assay in the current study are provided in **Table 1**  The primers used for qRT-PCRGAPDHTHADRA1AADRA1BADRA1DADRA2AADRA2BADRA2CADRB1ADRB2ADRB3Runx2Sox9AggrecanBmp2

Paper: PMC10173072
